Paper: PMC7310562 (part 5 of 6)
Source: Rummagene, which extracts columns of genes from supplementary tables. Genes are given as human symbols even where the study used another organism, and not in the table's order.

Column: 12862_2020_1633_MOESM1_ESM.xlsx-Table_S10-Unnamed_1
Caption: data across multiple brain regions downloaded from the Allen Brain Atlas [24, 25] (Table **1**)  Additional file 1: Supplementary Tables S1–S12
Genes (50): NKRF POLDIP3 DYNC1I2 PRKX TAF2 AP1G2 NBAS SNRPD3 EFNB2 H1-3 ZZEF1 STAU2 KBTBD7 AGFG1 LRRC61 GLIPR1 OXTR CHRNA5 CFAP263 MYNN VWA3A SPAG17 TEKT1 CSE1L HSPB8 LRCH3 SLC47A2 XPR1 EEF2 PCDH17 DRC3 GPR135 ZNF471 GNPDA2 EEIG1 SLC26A7 VARS1 KCNB2 PITPNM3 AGBL2 REC8 DNAH6 FOXN2 TKTL1 LTBP1 ZNF277 GEMIN4 LHX5 ARSK BRPF1

Column: 12862_2020_1633_MOESM1_ESM.xlsx-Table_S10-STR
Caption: data across multiple brain regions downloaded from the Allen Brain Atlas [24, 25] (Table **1**)  Additional file 1: Supplementary Tables S1–S12
Genes (1722): DEUP1 NFIX DIPK2B HIGD2A ZNF205 UBA2 ZNF33A EPM2AIP1 RPL23 PHKA1 ALDH6A1 TBC1D23 TRIM16 TMEM120B TNNC2 RRAS UBE2J2 MORC3 CMTM3 NDUFAF6 LRRC40 COG1 SMYD4 INF2 SLC7A6 PSME4 HNRNPDL USP16 SNAPC3 ZCRB1 FASTKD2 CPQ RUNX2 PRRT1 SCLT1 HAPLN1 EAF2 GLT8D2 MRPL35 MINDY3 PLXND1 PLSCR4 NDRG2 WNK3 VMA12 PREX2 STK24 PELI1 FZD10 TMEM52B RCHY1 MPHOSPH6 LCA5 LSM14A GGA2 RFX7 ZNF80 MTDH SLC25A46 UBE2M RFWD3 FIBIN ZNF326 MOB1B METAP2 TRIM14 LTBP1 SCAND1 SKIL ZFP1 PIGK RPL22 SLC2A13 RCOR2 ATAD1 KCNB2 MED23 TMEM74 CHCHD3 BCL10 RIT1 IFIT5 LY75 TNS1 WDR82 PUS7 SAMD9 C1QA PHF6 ACAT2 LRIG2 GTF3C2 MCM8 CYGB IFIT2 NOL7 VWA3A GPAT4 RBBP8 CERS6 FYTTD1 EMC2 KLHL41 PABPC4 PDK1 PLSCR1 EIF2AK1 MAN2C1 PRKD3 DRC2 LGALS1 GREM2 BMPR1B FDFT1 TET1 IKZF1 ADRA1D APBA1 MYLK3 LSM4 IMMT TMT1A ERBIN SPDL1 MEGF10 DNAJB9 RSRC1 SMARCE1 ACOX1 TM4SF20 SESN3 PLCD3 FILIP1 ZC3H6 TPT1 RIMKLA SLC7A4 REL PACSIN1 PARD6G TSPEAR MED13 HYI PYCR2 MED1 CCT4 BFAR MSN GTF2A1 LIN7C SLC30A7 AGAP2 MRPL53 CALCOCO2 PACS2 GABRB1 QRFPR RAB29 HTR4 RGS4 MKRN1 ZC3HAV1 KCNJ10 LSS UST SEMA3C DCLRE1B RGR KLHL9 ZNF776 GNG8 AIF1 ZNF107 EFNB2 MTCP1 ADRB1 ERI1 SLC7A2 NHEJ1 RPF1 SEC14L2 ST8SIA4 PUF60 RTKN PDE1A DHRS3 GSC ACTR2 ZNF671 HOXC11 TGFBR3 ILF3 ANAPC16 AFF1 NRIP1 NUDT16 MS4A8 EIF1 TMEM145 IL17RA JAKMIP2 CD1E VPS37A MB21D2 FLRT3 FOXJ3 CLEC11A TBR1 MMP2 SLC12A5 IMMP2L SLC19A2 PHF14 INIP SPTBN1 DEDD MAP2K7 TMF1 ILDR1 ENY2 USP9X NDUFAF5 ERO1A CTTNBP2NL CABLES1 NOTCH2 CX3CL1 ZNF512 EIF6 GXYLT1 TMEM70 MYBPH ENPP2 MAPK1 PES1 ARHGEF28 WDR41 ARHGEF2 NCOA3 PKIA CNOT1 CD74 EFCAB7 POLD4 RDH10 TBCE VARS1 CBFB H2BC3 TRAPPC3 KLHDC2 FZD7 TNFRSF19 FRS2 IGSF1 TICAM2 VAPA MED20 LYPLA1 UBE2W ADGRF3 BRINP3 PTH2R HSPB6 KMO KRIT1 LRRFIP2 SNAP91 PPIL3 PPP1R1B SMAD3 PAIP1 GPATCH2 ATP13A3 GNPDA2 NDUFB8 MAGI1 RNASET2 CHST9 MBLAC2 KPTN ARID4A MIEF1 TMEM237 LMAN1 FITM2 SLC9A5 TAF12 ADCY1 LLGL1 TIMP2 TAPBPL PPP1R12A ZNF318 BEST4 CEBPG ESCO1 TMBIM1 ZNF12 PTPRC TC2N TMEM18 BLCAP PDP1 TIMP3 KATNAL1 METAP1 KLK10 DCBLD2 SLC44A3 DPYSL3 TIPRL NEUROG1 SNIP1 PPCS MFAP3 DDX23 TNIP3 RIOK1 RAB31 ELAPOR2 PER3 XRCC5 ZNF75D AUH MRAS PGAP1 PAK1IP1 IRF6 PAQR7 PRKCG DCUN1D4 RASSF4 DPY30 SNX31 RARB DDX18 TRAPPC2 FGF9 NTRK1 KIF17 ARL9 SRP72 HACD2 TRMT1L GCC1 CCDC138 GRK3 UBXN1 FKBP14 ZNF354A NIFK CDC42EP1 TACC3 AP1G1 PSEN1 CAPG PAK2 RAP1A ADCYAP1R1 SLC34A2 GSX2 COX5A ABI2 ZDHHC3 STH ZNF382 KLF11 TK2 PIGU SHROOM1 ST6GAL1 LRCH2 XIAP ZNF329 BOD1 ENOX2 LYPD6 MAP1LC3B MPP2 MRTFB VCPIP1 THUMPD3 STIM2 PIK3R3 GOSR2 STUB1 CSE1L KIAA0319 NECTIN3 STAT2 ZNF451 LRRC20 CEP97 IGSF11 PSMD2 PARP3 IPMK CRIP3 FRMD5 BCO2 ARL5B DLC1 SYNRG EIF4ENIF1 LEMD1 RMI1 MCMBP GDAP2 ATG13 BBX MTMR3 HOXB8 TES MAGOH EML4 RAB23 GNPNAT1 JARID2 CREBRF LPL ACVR2B PAK5 BACH1 FIS1 RAI14 SIPA1L2 EHD4 NOSIP SIPA1L1 SKA3 SLC12A8 SLC6A11 GEMIN8 OAS3 GDAP1 AXL HBS1L FANK1 DGUOK DCN TSHR ISOC2 PMP2 MIB1 COL1A2 NFIA GATM MYOF TEF G6PD ANKRD6 TEX30 NOL8 PSEN2 DYNC1LI1 PTDSS2 PPP1CA ALAS2 SGPP2 HMGCLL1 STK32A SNX33 CHCHD1 ASF1A CTRB2 APOBEC4 HSDL1 GCHFR NFYB RARA TRA2B CHL1 ZNF22 TSHZ3 ERAP1 PSMA3 ZKSCAN4 SIRAL1 PLP2 SLC15A2 TOMM20 MFAP3L PTS FLT3LG GLUL TRIM13 GEMIN5 CSPP1 PGAP3 GPC5 CYP2R1 MRPS21 CACNA1D DHX57 RGS9 TSLIG3C MAML3 ABITRAM MTR REG4 ZBTB8A SLC46A3 NDST3 DNAJA1 CP TSGA10 HMGCR TRAF3IP2 SMARCB1 ASPNAT CITED2 IFT70A SRPX2 NETO1 ZNF442 ARF6 PDE7B SASH1 ADAMTS5 DNAI1 EMC6 METTL9 ATF1 RSF1 KDM5B ZNF280D SLC35F2 SLC12A4 CCDC59 TRIM33 NTRK3 USP39 PPP1R18 DPYSL2 LYNX1 PDE5A NFYA NAV2 JAK2 GPRASP3 TSN SRFBP1 P2RX5 RFTN2 FOXJ1 RPUSD2 NRGN RAB30 HSP90AB1 APRT IL17RD SIAH1 KIT ABHD10 THOC6 VMP1 NOVA1 FAM107A FGD6 CD276 RRAS2 TMEM54 EMX2 MTX2 ADD3 LYST NUP93 ELMOD2 SIAH3 EFHD2 ZNF138 AFF4 HMGA2 EPHA5 DCP2 ALDOC VTA1 IL11RA GIN1 SIN3A TNPO1 FCHSD1 IKBKB PTN KLHL8 RAB3D MKLN1 GPC2 CDK7 BTBD10 SOS2 EGFR ABCD4 KCNS2 PECAM1 ABCD2 ZNF195 PLCE1 CSRNP3 UBE2D3 MICU3 DIAPH2 PGM2L1 FST ABCA8 ZCCHC8 TLK2 TXNL4A MRPL11 GRPEL2 ZNF501 EXOSC7 STX17 PRPF38B SYT14 DDX60 KLHL4 PRKCB NUP155 MERTK FAM50A ISCA2 EIF2AK3 PDE8A GARIN1B NUCKS1 CTRL SETD2 VPS29 SENP1 MYL3 MBNL3 AFAP1L2 TMEM263 CXCL1 SDHAF3 GTF2B TAP2 UBE2G1 MAPDA SREBF2 SEC63 ZNF507 VASH2 USP37 TPM2 CHCHD6 HS3ST1 DGKB IL1R1 ZBTB10 DOCK9 DCTN3 GFAP DNAJB6 TRIM28 NIBAN2 FBXL16 CUL5 DOCK1 SNX16 STAM2 QNG1 SFRP4 RAB33A FOXP2 N4BP2L1 SLIRP SP4 SCN1A BLTP3B PCOLCE2 JUND CHI3L1 PRR16 PTBP2 ACVR1B CSPG5 PLXNC1 BTN3A3 CHRM1 ETAA1 PNPLA8 MRPL30 INTS8 CDKN2AIP CCL25 PRKCI FHL1 ZMYM4 LPGAT1 OPRM1 SNX11 EIF1B POLR2I ZNF792 C1orf52 EML3 MECOM PARD3B RAD21 WDR54 S1PR2 SRSF12 PPARGC1B MAOA PLXDC1 PCDHB2 PLAA ENTPD2 ABRACL CDC5L PSMD1 IQCF1 THRB HNMT TJP1 TAF5L SDS GPR17 MYBPC3 AK5 ZNF384 GFPT1 AMACR SOX21 SLITRK2 GOLT1A NPAT ELF2 ARSJ ARL13B NUP160 IFT52 CASP3 ENAH HSF2 GNG7 CBX6 CEBPZ PLD2 SCN11A FERMT1 TAF2 SLC35E4 BTF3L4 EPB41 WAPL LSAMP HNRNPU SYN2 KIF3A CFAP251 AHCYL2 STARD3NL CLEC4A DERL1 KCMF1 KDM1A NIF3L1 POLA1 ATP1A2 PRPF8 RNGTT RGS16 EID2B SELENOP RGS14 CLDN16 LAMA3 HNRNPA1 IFIT3 MAVS DGKA CNR1 MAPRE1 STAT6 SLC6A6 SVBP S100A16 ELAVL4 CALCOCO1 ZNF230 CAND1 SHB CLIC5 PCDH11X KIF1C EIF4EBP1 NSD3 CTBP1 TLCD1 PRKAR2B PLAAT5 HP1BP3 GFOD2 LPCAT4 CADM1 ZEB1 SRSF1 SRP54 SLC12A7 LRRC8B ESRRG GRIA1 FAT4 CDKN1B IGFBP3 TLN1 PHTF2 ARHGEF5 OSMR NT5E MICB TAP1 DCBLD1 TMEM135 OAS2 SV2B CD84 SLC1A3 UTP25 C11orf58 SDC3 LHFPL1 PPP2R3A OSBPL1A GPBP1 UBE2N ARHGAP27 RAB39B LYVE1 DCAKD BPNT2 ZNF670 CETN3 STAU2 INSIG2 GRAMD2B CUL3 ACOT13 CHRM5 FKBP5 IWS1 SIGMAR1 CHML ARPP19 ASPA GTF2H5 DTNA PDCL PAPPA2 HOPX L3MBTL4 SLMAP CTDSPL2 TDRD7 SSTR2 OLFML2A ACTR8 MRPL42 CPNE3 TGS1 RUNDC1 VAV3 STK26 BTG2 HDAC2 PPP1CB ELOVL6 ANAPC10 DCP1B STON2 HDHD2 UPF3B GNAI3 SDHD PLK2 ARFGEF3 SMC1A GABPA COPS3 MAML2 MPP7 OR2F1 IL17RB VIRMA PMP22 CCAR2 ZNF148 PLEKHJ1 BBS9 BBS10 ARHGAP28 LLPH PPP3CB ZBTB34 FN1 RHBDF1 ELAVL2 SART1 DUSP4 DKC1 NUP50 LARP7 GABPB1 CCNYL1 ZNF483 TMEM259 LBH BSPRY HLF SLC5A7 COPS7B ZBTB35 HNRNPF PRRG1 SF3B6 STARD13 PTPRK TTF1 SLC9A9 HPS3 ARAP1 L3MBTL1 ATF7IP TRAF7 GDE1 PPP4R3B OR12D3 FCAR ASPH PBRM1 SLC30A9 NLK VSTM2A B4GALNT3 METTL18 MEX3C HSPA4 SLITRK6 ADPGK GGPS1 TMEM160 CSNK1G3 CNTN5 COL9A2 DCAF1 FGFRL1 THAP7 SMR3A NLRX1 IK ADAMTS17 ETNK1 SLC9A2 KYAT3 CNOT8 CHORDC1 PIK3IP1 TXNDC15 ST8SIA3 PFDN2 UBL5 VPS26A DNAJC8 ESYT3 POLR2F WIPF1 LCLAT1 CYBRD1 NT5DC2 THOC7 FGF14 GPR52 BBS7 MRPL17 MC5R CFAP36 TNKS SNAPIN CSRNP2 ACTL6A MEIS1 RPRD1A DYNC1I2 GRSF1 PRCP GLUD1 TCP1 MCPH1 ERLEC1 ACTN2 NCBP2 PRIM2 PSMB1 PTK2B PCDHB4 TMEM63A TCTN2 DR1 CHMP2B DNAJA2 EID1 CEP135 MRPL19 EBNA1BP2 CDK17 GTPBP4 HEXIM1 CPA4 PNMT ARPP21 TM4SF18 PRPF40A SLC24A3 RAPGEF5 PLXNA2 GPSM3 ZBTB40 APEH FOXP1 SP3 INTS6 MIF4GD SLC24A2 PHC3 MAK LHFPL6 POLR2K CRHR2 TMEM175 ABCF2 TSLIG3B GH2 CNTN1 H2AC15 NUFIP1 FGFR3 SOX4 PANX1 EIF4G2 ZNF280C SCPEP1 OLIG1 NEBL ST3GAL6 VWA5A FPR1 NFIC CMTM5 SRSF3 ZBTB11 NUMBL GDF9 LEMD3 PSMB5 RPP21 SCNM1 HDX ZRANB1 LTV1 LAMB2 LSM3 SQLE GTF2A2 SH2D1B KIF4A ISOC1 ZNF91 ANXA9 BEND4 NDUFA2 BCL6B RHCG B9D1 UPK3A DDAH2 DKK2 NR1D1 NDUFAB1 ENPP6 UBE3A MEGF11 SUN1 DHRS4 SMAP1 LMO4 SATB2 DIO2 GRIK2 LRPPRC STT3B CHURC1 PSMC5 ALDOA MRPS26 WDR74 TBC1D19 RINT1 EMB MINK1 RFX5 CYB5A CFAP263 KLRK1 ARL6IP6 STPG4 ITGA1 PTPRM ADCY5 RASGRP2 RPA3 TNC CCDC80 GOPC SFXN5 EXOC5 ISG20L2 ANOS1 AP1AR SLC48A1 STX8 TAF10 CBLL2 LCOR NDUFB1 IGFBP5 WWOX CUL4B IRS1 BRAP MMP14 MBTD1 KRT77 NRAS DDX50 MRPL12 DQX1 MPDZ SPG21 SLC4A10 PMAIP1 PLA2G5 TSG101 CFAP65 CCDC50 KRTAP5-2 CADM2 PMPCB PHF23 PRLR ATP5F1E ARSD ZNF277 RAB2A SLC4A4 NATD1 CAPN2 KARS1 PSMD7 KPNA1 NPHP1 PDCD11 RPP40 SNX32 CREB1 CDK19 QRSL1 EFEMP2 MPP3 AASS VAMP2 NPNT HSF1 OPN3 UNC93A KTI12 PON2 RASL11B SORCS2 MYCT1 TFAM ARL4C FBL HDGFL3 RALGPS2 NKD1 BCAN CTDSP1 PAAF1 TMEM151A PRPSAP2 CETN2 AK1 CEND1 GM2A CAPZA2 PAPSS2 TIMM17B COX16 NDNF AKNAD1 SMUG1 TMEM106B ZNF23 TUFT1 DYRK1A NFATC2IP PHKA2 LRRCC1 TMEM100 CDHR1 CFDP1 UTP23 SLC8A3 GASK1B MYNN RAPGEFL1 GSX1 ETFB ZNF175 HERC3 SCAND3 BCDIN3D RASAL1 ATG3 ICA1 AP4M1 EEF1E1 BAIAP3 B3GALT1 IL10RA SLC8B1 MEPCE STRN3 NRP1 MAT2B HEATR3 PAFAH1B3 MAP7D1 UVRAG RAB7A DHX9 B3GNT5 CGGBP1 ZBTB33 ATG4C ADIG JADE1 GNB4 SLITRK1 SIRPA C2orf69 RWDD1 ZBBX PIGZ ACOT9 CAPRIN1 KDM3A ZFAT RAB3GAP2 CBLC KLF7 PRKDC STRBP PALMD PPHLN1 GPD1 SPDYE1 IL2RG CASK EIF3I MYCN SLC7A11 CHTF8 RFX4 FLCN PTPRZ1 LHX8 ZKSCAN8 ELOA LNX1 MRPL9 GTF3C3 AIP ZBTB6 HECA SGSM3 SLC13A2 RIT2 ANKRD45 ARIH2 ZNF92 LTBR GRAMD4 CPNE7 LIN9 SAMD4A GPR176 GJA5 HEPACAM GTPBP10 UGGT1 RNPC3 EIF3E PDE4DIP SEC31A PAPSS1 NUDT3 CDR2 AP3S1 CRACDL MB LRRFIP1 IP6K1 AKT1 CAMK2D CCT7 CFAP47 SLC25A40 NBPF11 FCHO2 PLXNB3 IGF2BP1 MRPL1 UBP1 RGS11 MOSPD1 SERINC5 NRXN1 SLC15A4 SH3BP4 PNCK PMCH RGMB NFATC3 RAD51C FXR1 CYB5R4 PHIP MAGEH1 ID4 ZBTB14 CTSD SFN CEP44 WNK1 B3GNT4 BGN ERH VIPR2 OPRD1 EFCAB11 GEMIN4 PTPN1 EXOSC4 SNX18 TIFA ZBTB2 TOP1 PEX5 GNS WWC1 CCDC91 ERC2 LCMT2 ZNFX1 PTAFR CACNA1C JADE2 KLHL1 CKAP5 FUNDC1 AZIN1 NCK1 EVA1A GPR85 SIKE1 DDX20 NRP2 SLC39A13 KIFAP3 TNK2 OBI1 NXPH2 LGALSL TRIM5 ARSK NRG4 NTF3 SNX8 CHST1 TINAGL1 PPP2R2C ELF3 ZSCAN20 MAT2A CFAP53 CTSA FOS GABRA4 RPL3L CHMP1B MAP6 GPX7 ATP2B1 ZNHIT6 IGDCC4 DHX29 FAM120C FAM181B PIPOX HEY2 FKBP7 EEPD1 CRIM1 SLC23A1 NSL1 SLC7A8 TNFRSF25 ITGA9 TNPO3 DCTPP1 NELFE EHBP1 ZBTB43 UBE2K TMEM161B CACNA1I DPP8 IDH1 SEC22A FARSA TIMM8B GNL2 CHRNA5 DLGAP1 TSSK6 MRPL37 RPF2 NET1 CDC42EP3 NOL12 SDCCAG8 MPPED2 RHD BRWD3 CD82 TMTC1 ME1 SENP6 SLC34A1 AKAP9 COMMD2 SBNO1 TRIR FAM117B U2AF1 ITCH HTRA1 SNX27 GART VDR AKR1A1 CRYM ABCE1 SRPRA FH TPRKB YIPF5 MED9 ARMC6 H2AJ TNR RNF38 LGR5 ZNF804B INTS12 APPBP2 TSPAN7 RAB4A NOAZFP DPM1 MRPL33 UBE2H MRPL22 AP2S1 TTC31 PPP2R3C ZNF197 NPPC ZBTB5 KCNMA1 CCNG2 DHRS7B RASD2 EPB41L4A IFIH1 KLK8 ZNF420 MRPS25 MAPKAPK5 TTC39C KIF12 LRIG1 MRPL2 ARMCX1 MPHOSPH10 MCM4 PARP14 KIF2A TMEM14A PALLD MPO ELK4 NIPAL2 PXYLP1 BMP7 SECTM1 SLC13A3 NEDD9 IL7 NUP88 RANBP3L SLC4A8 ZDHHC13 LINGO2 GALC SMYD3 TMEM209 RBM18 MAPK8 TGFB2 PBXIP1 TRMT5 MRPS9 CFAP44 KIF5B SOX3 CLRN1 CASKIN1 KLHL3 ANXA3 NOS1 NIPA2 NOC4L OPA3 DCUN1D3 GLIS3 IL2 DKK1 PPM1L TRAPPC11 ZNF436 F2R GMPPB CDK5RAP3 OSBPL10 RPRD1B SLC4A7 DRAP1 ANKRD52 CCDC102A ANKRD18A GSTA2 EIF4B HMGN4 AGPAT3 CPSF2 SLIT1 FHIP1B PHF3 SIDT2 YPEL5 GRM7 APLF MAP3K19 KBTBD7 SERPINI1 JUNB BCAT1 METTL14 RBM3 PERP RB1 SEC24D RLIM TGFBR1 TRDMT1 UBA7 HCN2 LSM5 LOXL1 VDAC1 TRIM2 JRKL TMEM150A ZNF652 TGM2 UGDH SPOP THAP2 TAPBP SERPINH1 PRKAR2A STRADA SGK1 TRAF5 CRISPLD1 PLAG1 ALKBH5 ATP1B2 ASB7 MAB21L2 GHSR NCOA2 PUS3 TAAR1 SREK1IP1 ADCK1 RHOJ ENPP1 IGFBP2 ACTR6 SGK3 IGF1R TRIM47 TENT5C CCT6A PIGY ACAD10 NFXL1 FAM177A1 HOXB3 MMD2 APOE NHS ALPL MSH6 SPCS3 TMOD1 BMF HGF ADAMTS2 SRSF5 LIMK1 MTHFD2L MRPL44 ANKRD46 SNX2 TCEAL8 SOS1 PLEKHO2 TM2D2 NKAIN4 COL2A1 NARS2 SENP2 TUT7 MEAF6 BAZ1A CHRM3 POLD2 LMO7 SCYL2 MGLL CEP120 VEZT KLHL23 HTR2A PLTP RHBDL1 GNRH1 FANCB CLN6 YWHAQ RHOBTB3 WDR93 TGFA SMC3 ARHGAP26 PAPOLA DIS3 ANO4 ZNF10 BZW2 GADD45B PFDN1 INMT ARHGAP6 CDHR3 CNST FUBP1 HNRNPLL GFRA1 TMEM184C RUNX1T1 ZNF561 TMEM176A BIRC2 CAPSL RCN2 RNF213 ZNF567 MPPE1 ITGB5 GNL3 SEC22B CD9 CHRDL1 ESS2 CHMP5 MMAA LIMS2 SYNCRIP SSBP4 PYROXD1 TGFBI ITPR2 SASS6

Column: 12862_2020_1633_MOESM1_ESM.xlsx-Table_S10-Unnamed_3
Caption: data across multiple brain regions downloaded from the Allen Brain Atlas [24, 25] (Table **1**)  Additional file 1: Supplementary Tables S1–S12
Genes (41): RAB32 DNAH5 FNTB TMCC2 C1S CLXN SCN9A FAM81A RNF26 EFNB1 GH1 ZNF362 SLC28A3 LRP2BP UHRF1 MRFAP1L1 NCALD PRKCA DUSP1 SGF29 SPAG6 CCDC93 DLL3 CCDC134 NTHL1 ZNF503 LDLR GDA B3GAT2 PIK3CB UAP1L1 TARBP1 TUBGCP2 ATP13A4 PPP2R5A DCAF15 SPATA6L ZSCAN2 ZNF250 DPEP1 SOX8

Column: 12862_2020_1633_MOESM1_ESM.xlsx-Table_S10-ACC
Caption: data across multiple brain regions downloaded from the Allen Brain Atlas [24, 25] (Table **1**)  Additional file 1: Supplementary Tables S1–S12
Genes (512): CYP4V2 AXL SLC8A3 PSMD11 H2AC6 GLCE CLDN1 LMO4 KPNB1 ECEL1 TMTC1 NAF1 IL2RG B4GALT3 SLA CPNE8 DNM3 LYZ WBP2 SRM SULF2 ZDHHC13 ACSL1 DLC1 CCDC82 BRCA1 KCNQ5 PDK1 TKTL1 DOK6 CALU AURKB LACTB2 THRB EPHA3 COL4A6 PIK3R1 RAB9B TNIK PRDM1 CDH22 COL2A1 DCAF6 CDH1 CDIN1 SEMA3F PGRMC2 NOTCH3 SHROOM3 TEX9 ANKMY2 FST GLRA2 KRT82 H1-3 SCRN1 NETO1 GSX1 TGDS GDA KDM3A MSI2 SYNCRIP FOXP1 STON2 SLC35F2 GINS4 SYT17 RPA1 PKP4 PRKCA TK1 CDKN3 MYO5C NCAPG2 TSHZ3 SRSF1 SEPHS1 PCNA SNX24 CHRM3 RGL3 SNAP91 TGFBR1 DCX HMGA2 PLAAT1 AMACR SERTM1 HNRNPA0 HJURP UGDH TSHR WWP1 FANCB TGIF2 AGO1 CYRIA ZNF174 IPO8 RIT1 COTL1 LHFPL3 BOC IQCK THRAP3 MYADM IGF1 PADI4 SIN3A RYR2 UCP2 MFAP5 AHI1 NADK2 ACSF2 RAB8B CLSPN FZD6 PSEN1 EFHD2 KCNH5 CNTLN NXPH4 RAPGEFL1 XPR1 SYT13 FGF2 PDZD8 USP25 CCNE1 MC5R CDK6 GABRA1 FMNL3 SEMA4G RPRM HIPK1 SEMA4B EPC1 SEMA3C CCNF POLQ CHST7 NAV3 POC1A YBX1 ZFP1 SMAD3 SYNPR SYK MND1 SOX4 SYNE2 SLC5A8 PTPRG RFESD FLRT3 DNAI1 GLI2 JUND CLIC5 NFIB RAVER2 AKAP7 ABCD2 PRKG1 ZRANB3 CSPG5 DNMBP ATG4A DOC2B AK5 KRT31 TIFA MLEC NTRK2 COBL PARD6G LRRC4C MATN1 RABL2B CEP170 PHACTR2 SHMT2 FBXW7 RGS11 RAB30 ANKRD45 VASH2 NBR1 NET1 BRCA2 MB21D2 PLAG1 TRIM3 TTF2 RBPJ RIMBP2 BMPR1B NRAS AATF PLAC8 DCBLD2 HCRTR1 PAQR5 YAP1 SYT6 CDCA2 LBH ABI2 PMAIP1 ACTL6B SIGMAR1 LZTFL1 HPGD AP3B2 GSPT1 DLK1 EIF4EBP1 MYO5B DSG2 SPC25 SMAP2 RHBDL1 CREB3L2 GDPD5 PDK3 GPC4 CFLAR ATP1B1 PRKAR2B FGF21 GPR85 SLC66A3 NUCKS1 KLHL14 NHEJ1 MYF5 ASPM CRHR1 PTPRR ME3 ABRAXAS1 ABHD6 SYPL1 BZW2 UBAP2L TRDN SCPEP1 CDA RASAL1 NSG1 LUC7L2 CLN6 SEMG2 ITPKB PCDH18 ANKRD36B TMPO FXR1 SNRPD1 SUSD1 RREB1 SV2B CDC25C ALG3 WDR74 TNMD CACNA1E CDC42 NCAPD3 RPL41 UGT8 EXPH5 MYBL2 SINHCAF MTFR2 LNX1 TNC ZNF687 ZPBP SIX4 NALCN SKP2 USP2 SERINC2 ERI2 PRDX6 NHS WNT7B CDH3 CDKN1B CLCN5 HNRNPF PLCL1 RFXANK UTRN VEPH1 POFUT3 MBNL3 SMC4 FGF5 FGD3 BNC2 CENPK KLHL5 ATP2B4 F8 FBXL16 CSPP1 IPO7 CDON HBP1 BLM LRIG1 TRIO DOCK9 IGF2BP1 FOSL2 SIRPA HSF1 SLC37A1 CDH15 ASAP3 RIT2 OCIAD2 STK26 TBL1X TRAF3 DOP1B MCM10 MGLL HOXB3 MAPKAPK3 DRAP1 GPC3 LIN28B SMPD3 TAPBP CNTNAP4 ANO4 NDST4 WEE1 ANKRD6 KCNMA1 RAPGEF4 FKBP14 RALGAPB TUBGCP3 MCM4 SASH1 NEIL3 GPX8 RPS6KB1 ARRB1 TFDP1 MORC2 EOLA1 PGM2 CHL1 SH2D3C PLOD2 NFYA SCAF11 SCN5A H2BC17 COL9A1 GPC6 NR5A2 CALM1 SSTR1 FGD6 SERTAD4 ITPR1 TTC23 PATJ MSRB3 SMC1A ARHGAP19 FBXO5 MAT2B HEY2 ELMOD1 SLC25A37 E2F2 NSFL1C AHR CPEB3 ENC1 BBS5 AIF1L GABRA4 SLC16A3 DDX24 ZSCAN2 ALDH1B1 ATF7IP COG5 CCDC15 GPR17 ARNT AP1G1 TP53 DUSP16 CARD8 PARD3 SRGAP1 PEDS1 CNTN6 MAB21L2 SKIL CASKIN1 HIVEP2 IL10RA B3GAT2 CADM3 ZNF148 EMILIN3 CUL7 IQGAP3 ASTN2 CACNA1C CCBE1 GALNT4 SH3RF1 NFKBIL1 CELF4 LRRC23 GAD1 SLIT2 CA12 RXFP1 TMEFF2 PAPPA BMAL2 AGAP3 DMC1 VLDLR NAB1 ADAMTS19 SIRAL1 ST8SIA3 HAPLN1 ABITRAM CDC6 DOK4 MCM6 HIF3A GYPA DMRTA1 BCL11A STAT1 PLEKHA1 KPTN PPP1R18 RTN1 MMP24 MAD2L1 CCDC28B SCLY YWHAH RHBDL3 OIP5 ACTR6 CCDC3 TUT7 ABCC4 RNF26 ACKR1 TMEM209 NRXN3 RTKN2 NCAPG CHRM1 DDX23 STRN LTV1 PDE4C PPP2R2B ADAMTSL1 FAM181B TMEM62 ATF1 ADAMTS8 DPF1 CCSER2 KIF18A PAWR MSI1 DLL1 CDK2 OPA3 PKD1L2 CCNJL ITGAM SMAD6 IVD NBEA TNFRSF10B CLTA RBFOX2 ROR1 DLGAP2 H2AC15 TMEM255A ACSM2B FAF2 KPNA6 EPHX2 LRRTM1 PCTP

Column: 12862_2020_1633_MOESM1_ESM.xlsx-Table_S10-Unnamed_5
Caption: data across multiple brain regions downloaded from the Allen Brain Atlas [24, 25] (Table **1**)  Additional file 1: Supplementary Tables S1–S12
Genes (168): GSTK1 BRWD3 PAK1 GPR135 PDGFC DYNC1I2 GREM1 CNTN4 NUMB MRPL42 CHORDC1 ALCAM DYRK1A BRINP2 NAGLU RAB24 ZNF750 MDGA1 MPHOSPH6 WDR12 SORL1 TBR1 NKRF PLBD2 MOSPD1 PRKX NEBL ZNF507 RMND1 SLF1 CALCOCO1 ZNF804B ELOVL1 DCC PID1 HSPA4 MLH3 COX4I2 NFATC3 PIK3R3 NUP93 TCTN2 MAT2A SERPINB6 PPP1R12A ARSK TAFA1 ELAVL4 LCLAT1 COPS3 NR1D1 KRT222 RHBDF2 HDDC2 OTULINL AQR MS4A8 OSGEP GGA1 DNAJB5 STT3B PIK3C2G DGKA PHYHIPL PRR3 SAMD4A CFAP68 CBX3 HPS3 UNC50 SYNRG NTPCR LCORL LNX2 AHCYL1 UBE2H CSMD2 CHN2 TCP11L2 WWC1 CFAP251 SPATS2 SEC24D PKDREJ GGH ST3GAL5 ZNF107 PGAP3 SIPA1L1 DTNA SPI1 SAP18 RNF38 BPIFA2 OSBPL8 AMBRA1 ETFBKMT F2R SOX5 SLC39A13 CBL PCDHB2 RAB29 SMPDL3A MTMR1 BCL11B BRAP GRM7 SLC25A11 DCUN1D3 LDAF1 JADE2 EPB41L4A NMNAT3 CUL4B MTCH2 NT5DC1 MAGOH HMX1 FRMD7 DHX8 PCSK6 PLXNC1 ZNF385A TKFC MYLK TMEM106B RCAN2 MALSU1 TAF2 CHRNA5 DENR NCOA2 BACE2 NME7 CNTN5 SULF1 PPP6C TLE1 GNG7 CADM1 CTBS TENT5A GOSR2 MED10 GALC SCN4A PNPT1 PRICKLE1 NCOA3 METTL9 G6PD IRF2BPL ARID4A SYT1 MALT1 LIN7A YPEL2 DCAKD ACBD6 CBX4 SENP1 F2RL2 AKT3 UBE2G1 GABRB1 CHML WLS

Column: 12862_2020_1633_MOESM1_ESM.xlsx-Table_S10-AMY
Caption: data across multiple brain regions downloaded from the Allen Brain Atlas [24, 25] (Table **1**)  Additional file 1: Supplementary Tables S1–S12
Genes (411): CREBBP PPP2R2A RNF214 MMUT YEATS2 SOCS4 PRIM2 GFUS B4GALNT3 PPIB PAPPA CDC25A RCN2 SEPHS1 GPN2 IPO5 PHYKPL RIT1 DCN AHNAK SHB IDI1 DSC2 CD74 BTG3 FOXP2 HAUS6 BAHCC1 GPR34 RASAL1 FTL HNMT NUMA1 THBS1 GNAI3 ACP3 TRIM13 ETHE1 FBXL18 TAPBP CTC1 DYRK3 OIP5 RPL35A RMI1 CGGBP1 CENPK DEPDC1 ZNF267 SLC6A6 NRBP2 TMEM255A MICU3 ACO2 NCKAP1L PSMB5 AURKA ZBTB5 MIS12 WNK1 TOP2A PIN4 UMPS ARMC1 ABCD2 GINS3 HPGD BICD1 PIK3R2 GPR85 B4GALT6 SEC62 RECK BCAS1 SLC1A3 NDST4 HCRTR2 UGCG XPO7 PTPN18 TFAP2E CYTH2 PILRB LHFPL5 PRADC1 EXOSC4 FKBP14 ORAI1 TMEM70 MORF4L1 POMGNT1 SCAND3 SRSF5 THBS3 AGPAT4 MMP11 FAM3A ZNF180 PI15 TOM1L2 TSHZ2 SKA1 NADSYN1 CSNK1E MEGF10 WDHD1 USP1 SERTAD4 SIKE1 LDLR ZNF621 CYBB SPSB3 CDC6 RBBP8 CLMP NDUFAF5 FBXO32 KIF18A HTRA1 MGAT1 NLGN4Y CEP44 METTL14 UCKL1 ETNK1 PIK3R3 CNKSR1 DHPS GYPA TENT5C PHF6 CDK5RAP3 SH3GL1 NUDT12 CTSW SKIL FLRT2 TMED5 ZNF738 NUFIP1 BLOC1S1 RCC1L ATP1A2 GFAP AP4B1 TMEM219 PFDN1 LBX1 MKRN2 CCDC59 FBXO5 NMD3 TMEM150A PEX5 RASA4 PATJ SPAG6 BHLHE40 NFATC3 GPC3 SELENOT RFT1 PBK TEX9 HSF2 KCNJ10 TXNL1 ZNF92 CDHR1 NUP88 IFI44 ELAVL3 ITPR2 TMEM177 INIP IVD VASN MCMBP ABHD13 ZFHX3 PPP1R1C RHBDL1 NPRL3 MED23 PBLD NAF1 FSTL5 CDKN2AIP ITM2A MICALL1 YIPF5 SGK3 MCPH1 BBS10 NOC3L MINK1 ZMYM1 KLF3 PRPF8 HINT1 H1-3 COX16 CHAF1A FBXL14 PDPR H6PD TSN FBXL12 SDHAF3 ALDOC CA12 SGO1 SRRM4 ARK2C GLT8D2 WRAP53 MBNL3 ZNF329 MTG2 PCDH18 MB21D2 SLC15A2 TEK ANKZF1 H2AC15 SLC31A1 SKP2 PPIL1 ZNF138 GTF2A1 ITGB8 RGL2 ZBTB6 PRRC2A TOP1 ELF1 TEKT1 DHODH TRIM5 PPP6R3 TMEM263 SDK2 ZBTB11 PSMD1 B3GALT1 DIABLO FAM216B ZBTB34 TAOK3 N4BP3 PYGL TMEM175 FXYD1 TBC1D15 ARHGDIB LRRC3B PSMB3 FOXE3 PLAG1 LHX9 STAT2 CTR9 ARSK HDAC2 DLGAP1 TXNDC17 TP53TG5 STARD3 NOS1AP RHOT2 LSM5 ZNF567 NDN CNIH4 CD44 ABHD10 GASK1B TIMM10 DNAJB9 TTC23 PTS LIN7C MMRN2 POGLUT1 ADAMTS10 TTC28 DCTPP1 DNAJC15 MTMR6 ANAPC15 TKTL1 ZNF875 ID4 GABPA ALKBH5 APOE SLIRP PCOLCE TNFRSF25 CAPZA2 SPA17 GK RIMBP2 MAD2L1 CHAC2 UHRF1 PLEKHJ1 STAT1 RASSF8 HSPB1 GPNMB ZNF592 SUN2 ATG3 TMEM94 JUND ZXDA TNC COL2A1 ASF1A BCAT1 IGF2BP1 RGS6 NIF3L1 TMEM196 ACTN2 KBTBD3 PLXDC2 B3GNT5 CSMD2 PLD1 IFIT3 MMACHC CTDSPL2 JMJD7-PLA2G4B INTS6 TMEM97 KIF23 RP2 USP36 GTF3C3 KPNA5 EIF3E TOR1AIP1 TRIM72 CBL ZC3HAV1L CSDC2 ELAVL2 CKAP2 MED12 RTKN AFAP1 RANBP3L CIZ1 RRM2 CUEDC2 PDZRN3 STX11 UBA2 DGKA DCLRE1B CASP3 TM7SF3 PDCL TMEM121 BEND7 IPO7 RNF213 TMEM165 DNAH10 MTFR1 MMD2 ZNF418 TLR7 UBE3A COPS2 CDK1 EIF3M SLC7A3 KIF4A EFTUD2 KIF11 XPR1 MCM6 CDCA2 MYO1D ARHGEF2 ANAPC13 FCGRT SUPT16H TM2D2 TGFBR1 FANCB CLDN9 TOMM20 NEDD9 RPL9 H2AC6 HS1BP3 CYTH1 COPS3 SLC50A1 BUB3 PARD6B YTHDF3 SPC24 RBM33 DCUN1D4 DDAH1

Column: 12862_2020_1633_MOESM1_ESM.xlsx-Table_S10-Unnamed_7
Caption: data across multiple brain regions downloaded from the Allen Brain Atlas [24, 25] (Table **1**)  Additional file 1: Supplementary Tables S1–S12
Genes (41): ACTL6A EEFSEC CHRNA5 PAK2 GPR52 EPHX4 ILF3 COPS5 PRKDC LYRM4 ADRM1 RFWD3 GPC6 AKR1A1 ATP8B4 RNH1 RFX1 MAPRE1 PRKAB1 SZRD1 NOSTRIN CDKN1B MRPL12 TPT1 AIP MRPS16 CCT7 SFRP1 NPAS1 PRPF4 EFNB1 CHTF8 DUSP16 ZCRB1 BCL11B LRRC2 CD59 AGBL5 PCBP2 MCF2L2 SPTB
